Paper: PMC9226312
Source: Rummagene, which extracts columns of genes from supplementary tables. Genes are given as human symbols even where the study used another organism, and not in the table's order.

Column: Table_2.docx-0-Gene
Caption: YBX1 (HR=3.428, 95%CI=1.403-8.347, P=0.007) that were associated with the prognosis of PCa (Figure 2A; **Supplementary Table 2**)  Click here for additional data file
Genes (7): DNMT3B, NOP2, NSUN2, NSUN6, TET1, TET3, YBX1
